Source: Rummagene, which extracts columns of genes from supplementary tables. Genes are given as human symbols even where the study used another organism, and not in the table's order.

Genes (17): ARX, CDK5, CUX1, DCX, DLX1, DLX2, FMR1, FXR2, GABBR2, GFAP, GRIA1, HTATIP2, NKX2-1, NPY, RBM8A, SOX6, SST
Column: 41398_2020_1065_MOESM1_ESM.docx-0-Antibody
Caption: neomycin-resistance cassette (PGK-neo) inserted downstream of exon 4 inside the loxP sites (Supplemental Fig. **S1A**)  SUPPLEMENTAL INFORMATION

Paper: PMC7644723
